Paper: PMC8039699
Source: Rummagene, which extracts columns of genes from supplementary tables. Genes are given as human symbols even where the study used another organism, and not in the table's order.

Column: atm-09-06-466.nxml--Symbol
Caption: pivot-TFs and 63 and 79 pivot-ncRNAs (P<0.05) for the turquoise and brown modules, respectively. **Table 4**  The pivot transcription factors of the brown and turquoise modulesBRCA2LMO2RARAHDAC1PTTG1HIF1AYBX1TP53E2F1E2F4MYCNE2F3ARID3AETV4E4F1IRF3HCFC1NR3C2MEF2CNR4A1SP1
Genes (21): ARID3A, BRCA2, E2F1, E2F3, E2F4, E4F1, ETV4, HCFC1, HDAC1, HIF1A, IRF3, LMO2, MEF2C, MYCN, NR3C2, NR4A1, PTTG1, RARA, SP1, TP53, YBX1
